Gene lists read by software from the paper's tables and supplementary files (Rummagene). Names were converted to human gene symbols, whatever the organism studied; row order is not kept.

Genes (49): ANLN, AURKA, AURKB, BLM, BUB1, BUB1B, CDC20, CDCA5, CDCA8, CDT1, CENPE, CENPF, CENPI, CKAP2L, ERCC6L, ESPL1, EZH2, FANCI, GINS1, HJURP, KIF14, KIF18B, KIF20A, KIF23, KIF2C, KIF4A, KIFC1, KNL1, MCM10, MCM2, MCM6, MELK, MTFR2, MYBL2, NCAPG, POLQ, PRC1, PRR11, PTTG1, RACGAP1, RAD51, RFC4, SACK1D, SKA1, STIL, TPX2, TRIP13, TTK, UBE2C
Column: medscimonit-25-8873.nxml--Gene_symbol; medscimonit-25-8873.nxml--Gene
Caption: and clustering coefficient of 49 hub genes in the brown module were quantitatively compared (**Table 2**)  The node degree, betweenness, stress, closeness, and clustering coefficient of 49 hub genes in brown moduleAURKATPX2BUB1BUB1BCDCA8KIF2CTTKNCAPGKIF20AMELKCDC20AURKBMCM10CENPFUBE2CKIF4ARACGAP1KIF23CENPEPRC1CDCA5HJURPTRIP13PTTG1ANLNFANCICDT1MCM2ESPL1KIF14RAD51MCM6CASC5SKA1KIF18BKIFC1ERCC6LCKAP2LRFC4MYBL2POLQEZH2CENPIFAM83DSTILBLMGINS1PRR11MTFR2

Paper: PMC6886326
